Paper: PMC3281334
Gene lists read by software from the paper's tables and supplementary files (Rummagene). Names were converted to human gene symbols, whatever the organism studied; row order is not kept.

Column: AMS-6-14639.nxml--Gene
Caption: vs. 35.3% for the controls. Comparisons of minor allele carriage frequencies are presented in **Table IV**  Minor allele carriage frequencies in cases and controlsE-selectinICAM1OLR1MMP1MMP3
Genes (5): ICAM1, MMP1, MMP3, OLR1, SELE
